Source: Rummagene, which extracts columns of genes from supplementary tables. Genes are given as human symbols even where the study used another organism, and not in the table's order.

Genes (10): S100A1 FGF18 CCDC80 CCN2 SHMT1 TBP LMO3 TPM1 CD276 PAX8
Column: MOL2-9999-0-s001.docx-1-Gene; MOL2-20-2262-s001.docx-1-Gene

Paper: PMC13398941
